Paper: PMC12800436
Gene lists read by software from the paper's tables and supplementary files (Rummagene). Names were converted to human gene symbols, whatever the organism studied; row order is not kept.

Column: main.nxml-Table_2-Gene_name
Genes (20): ATP5IF1 AXIN1 C1QA CD40LG CTSC EGF EIF5A FOXO1 FXYD5 IL18 LTBR METAP1D NFATC1 NT5C3A PRDX5 PREB PSMG3 SHMT1 SPRY2 TNFRSF4

Column: mmc1.pdf-1-Gene_name
Genes (23): ATP5IF1 AXIN1 BSG C1QA CD40LG CTSC EGF EIF5A FIS1 FOXO1 FXYD5 IL18 LTBR METAP1D NFATC1 NT5C3A PRDX5 PREB PSMG3 SHMT1 SIT1 SPRY2 TNFRSF4

Column: mmc1.pdf-2-Unnamed_0
Genes (22): ADGRE2 AGRP ANGPTL2 BCR BTN3A2 CHRDL1 F2R GOPC HPCAL1 IKBKG LAMP3 LSP1 MANF MAPK9 MATN2 MEPE SKAP2 SPINT2 TGFA TGFB1 TNFRSF13B TPT1

Column: mmc1.pdf-3-Unnamed_0
Genes (13): BANK1 CD40 CSF1 CXCL1 DAG1 IL32 LAP3 MPIG6B NBN PIK3AP1 SCGB1A1 SIGLEC1 TRIM21

Column: mmc1.pdf-6-Feature_protein_name
Genes (44): ACTN4 ANGPTL2 ARHGEF12 BCR BSG BTN2A1 CCL22 CD22 CD40LG CEP164 CLSTN2 CTRC CXCL17 DAG1 DAPP1 DBNL EIF4G1 EIF5A GAL GLOD4 IL1RN IRAK4 JUN MAP2K6 MYO9B NFATC3 NT5C3A NUB1 NUDC PIK3AP1 PLA2G4A PLXNA4 PNPT1 PPP1R9B PRKAB1 PSMG3 RABGAP1L SELPLG SPON1 TBC1D5 TIMP3 TLR3 TPSAB1 TRAF2

Column: mmc2.xlsx-Supplemental_Table_4-protein
Genes (58): ADGRE2 AGRP ANGPTL2 ATP5IF1 AXIN1 BANK1 BCR BSG BTN3A2 C1QA CD40 CD40LG CHRDL1 CSF1 CTSC CXCL1 DAG1 EGF EIF5A F2R FIS1 FOXO1 FXYD5 GOPC HPCAL1 IKBKG IL18 IL32 LAMP3 LAP3 LSP1 LTBR MANF MAPK9 MATN2 MEPE METAP1D MPIG6B NBN NFATC1 NT5C3A PIK3AP1 PRDX5 PREB PSMG3 SCGB1A1 SHMT1 SIGLEC1 SIT1 SKAP2 SPINT2 SPRY2 TGFA TGFB1 TNFRSF13B TNFRSF4 TPT1 TRIM21
